Paper: PMC9074193
Source: Rummagene, which extracts columns of genes from supplementary tables. Genes are given as human symbols even where the study used another organism, and not in the table's order.

Column: 13020_2022_Article_614.nxml--Unnamed_6
Caption: sent to the laboratory within 24 h, and their fibrous roots were removed (Fig. **1**)  Sampling interval, drying efficiency of SGR (n = 3)S19S20S21S22S23S24S25S26S27
Genes (8): RPS19, RPS20, RPS21, RPS23, RPS24, RPS25, RPS26, RPS27

Column: 13020_2022_614_MOESM1_ESM.docx-12-No
Caption: sent to the laboratory within 24 h, and their fibrous roots were removed (Fig. **1**)  Additional file 1: Table S1. Sampling schedules during drying process of pretreated SGR. Table S2. The results of precision and reputability tests. Table S3. The results of linear ranges, LODs, LOQs and recovery tests. Table S4. Content of moisture and analytes in SGR during sun-drying. Table S5. Content of moisture and analytes in SGR during shade-drying. Table S6. Content of moisture and analytes in SGR during oven-drying at 45 °C. Table S7. Content of moisture and analytes in SGR during oven-drying at 55 °C. Table S8. Content of moisture and analytes in SGR during oven-drying at 65 °C. Table S9. Content of moisture and analytes in SGR during oven-drying at 75 °C. Table S10. Content of moisture and analytes in SGR during oven-drying at 85 °C. Table S11. Content of moisture and analytes in SGR during oven-drying at 95 °C. Table S12. Content of moisture and analytes in SGR during oven-drying at 105 °C. Table S13. Bioactive ingredient content and DPPH·, ABTS·+, XO and α-Glu(n = 3) inhibitory effects of the 27 dried SGR. Table S14. The operation steps and equations of entropy weight and TOPSIS analysis. Table S15 Comprehensive evaluation result of entropy weight and TOPSIS model. Figure S1. The content rations of trans to cis isomers of SGR throughout drying processing at different sampling times
Genes (16): OCA2, PSMD1, RPS13, RPS15, RPS16, RPS17, RPS18, RPS19, RPS20, RPS21, RPS23, RPS24, RPS25, RPS26, RPS27, RPS5
